Paper: PMC3656797
Gene lists read by software from the paper's tables and supplementary files (Rummagene). Names were converted to human gene symbols, whatever the organism studied; row order is not kept.

Column: 1477-5956-11-17-S7.xlsx-Sheet1-Unnamed_1
Caption: protein quantitation. The challenging FFPE tumor tissue samples yielded in total 3669 proteins with 34**7**  Additional file 7: Table 7Identified peptides in HCT116, reproducibility experiment of WG  Click here for file
Genes (2197): PAPSS1, AK2, ABHD17B, EPN2, BLOC1S2, ANKLE2, UBR1, MRPL35, DGKA, NMD3, H1-4, BLVRB, FLNC, DHX29, PARVA, CXADR, MRPL24, SLBP, RPL13, CHD8, ATOX1, ERCC6L, UQCR11, XRCC4, HNRNPA3, DNAJB11, AIP, PAPSS2, UBR4, GCLM, OXSM, CAPNS1, FNDC3A, RPN2, PSMC5, B4GALT3, NUDT2, BMP2K, CIT, ANXA6, GPATCH4, GDA, CNN3, AARS2, JMJD6, FBXL18, IDE, HMGN4, CHD1L, IRAK1, HNRNPF, OGA, YME1L1, SAP18, ECHDC1, AQR, AIFM2, ADH5, EPRS1, FANCA, EPS15L1, CYFIP2, MT-CO2, AMFR, EIF4E, RPS24, PSMC3, CALD1, RBX1, POLR1E, INPP5K, DNAJB6, DNAJC9, GPKOW, RNF123, HNRNPLL, ZFAND5, NTMT1, COIL, CCDC12, AKAP12, CBX1, ADAR, ARID4B, MAP7, XRN2, IDH3G, GOT1, HPSE, EPPK1, BLMH, MPC2, UQCRC2, KRT19, ACAT2, HNRNPA0, HSPA4L, IFT27, FAF2, FOXJ3, MACROH2A2, POLR1G, ARFGEF1, EBP, POLE4, MAN2A1, CNP, ADAM9, GNL3, CDC7, HCCS, EIF2D, CTSL, AIFM1, ANAPC4, KRT1, IGBP1, RO60, ECE1, HSPA8, PSMD8, MCM2, AKR1A1, ANK3, H1-10, POLR2G, RPS3A, ABR, SLC25A4, SIVA1, CDC42SE1, MRPS22, CDK6, KCTD5, ARIH2, POGLUT3, POLR2A, RPL23A, AKAP11, AMBRA1, CTU2, IARS2, HDAC2, TOPBP1, ARL5B, PCYT2, FKBP15, ARL8B, PRKAB1, FRAS1, PIKFYVE, FOXK1, ISCA2, HMOX1, ATG9A, QPCTL, CLCN7, UTP4, POLG, ENY2, IRF3, CEBPZ, CLDN3, MT-ATP6, ISYNA1, GCC2, NFS1, COL6A1, PATJ, MRPS25, FXR2, ALG2, DIABLO, OGFOD1, COMMD6, MRPS14, FHOD1, EGFR, HMOX2, ACTR5, AP2A2, UQCRC1, GPAT4, H6PD, FAM120A, ANXA1, ARID1B, HEATR5A, FAIM, TXLNG, ELP1, FAU, DDX50, BCL2L13, GNA13, MTCL1, ALG1, GTF3C1, MCM3, GRIN3A, CCDC86, ALDH4A1, DNAJB2, CUX1, ATP5PF, POFUT1, CLPB, CDK2AP1, CHAMP1, NCAPD2, RPL37, COMMD3, GNG10, JMY, BRIP1, IFITM3, CASP14, HMGB2, RPS11, IGF2R, PSMD7, AP2S1, GBF1, GMFB, ANP32B, HSDL1, ADAM15, MRPL42, CYSTM1, EIF4E2, H2BC14, DCAF8, MRPL54, DFFB, CCNL1, NUBP2, ANAPC7, MRPS17, FABP6, MAP2K2, ALDOA, RPS21, NOP53, MRPL21, DLG5, CDK9, PFKP, DPP3, CAV2, STAU1, GRPEL2, MRPL32, RPL3, SMURF2, CCDC90B, CLPTM1L, CKMT1A, DOCK6, HDHD2, APP, ARL6IP1, MTHFD1, CAD, CRNKL1, COPB1, ATG16L1, HNRNPH2, HPCAL4, RPL12, BAG3, CLASP2, SLC29A1, ENPP1, DYNC1H1, YWHAH, DOCK1, FUBP3, KPNA4, POLR1D, SERPINE2, CPNE1, CHTOP, KDELR1, HSP90AA1, COMTD1, HNRNPAB, CASP6, MRPL45, COPS3, MCM4, IRS1, BAG5, SLC19A1, PSMC6, ADA, H4C1, COPA, MVD, TSFM, PDE12, ARPC2, PALM2AKAP2, CALCOCO2, INTS1, HSPA5, CLPTM1, SPECC1L, ABHD14B, PPA1, NMT1, GOLGA4, ARPC1A, EXOC3, CSPP1, APLF, MRPS28, NECAP1, DIS3, BRD8, HSPA1A, DDB1, MRPS11, BIRC6, CLIP1, GGA2, SYNCRIP, MACROH2A1, IARS1, CPSF4, SNCA, RPL37A, CST6, CHMP3, CKAP4, RPL38, GPX1, ADAM17, MRPL17, BAZ1A, DYNC1LI1, CBL, ATP5PB, GOLIM4, INTS9, CCDC9, CDKN2D, RPS8, CHMP6, SUPT16H, RPL27A, DHPS, RPL15, CWF19L1, NCAPG, DHX8, GSPT2, MRPL37, CC2D1A, QRICH1, HSPH1, IGFBP2, IFIT5, MRPS2, ERH, INTS11, HSF1, TXLNA, DGKZ, ITPR2, CAPZA1, CPT2, ARPC1B, DNAJC15, IMPA1, HPRT1, APEH, ABI2, MRPL12, POLE, UQCR10, EEF1D, CCDC127, KPNA1, CDH3, HUWE1, COX4I1, PSMD4, INTS2, LEMD3, TTK, BOLA1, MCM3AP, ALG11, RABGGTA, CHTF18, FIBP, GATB, TRIM33, OGFOD2, IVNS1ABP, CLTB, CDK4, FLYWCH2, CCDC124, MAP2K4, ADIRF, HPCAL1, ANXA11, GMNN, ABRACL, CGGBP1, ALCAM, CDK1, CTBP2, DNAJC3, CDK7, EHMT1, NCAPD3, CEACAM5, ARL6IP4, CNOT1, ANAPC16, CASP7, KCNN4, HNRNPH1, ATL2, CARS1, H2BC26, PRKAA1, TFB2M, MRPS5, CLDND1, SLC25A12, HIP1R, FXYD3, UBR3, CDC37, GADD45GIP1, CNTNAP3, KCTD9, HARS1, GUK1, RPLP0, DCTN1, DAD1, ANLN, EP400, CLIC4, ANKRD30B, COPS7B, CHMP5, MRPL11, TBL1XR1, TRAP1, DYNLT3, FBXO3, IDH2, TOP3B, COPS4, IVD, ARF5, CRELD1, POLR2E, GTF2I, RHEB, CCS, H1-2, EPB41L1, DCTD, ITPR1, CARM1, DCAF16, INTS3, FTO, DYNLRB1, INPP1, ITCH, CPSF7, PPIP5K2, NTPCR, GFM1, RERE, CARHSP1, CSNK2A2, KGD4, DPP7, CAB39, PLCG2, RNF40, BID, CLN5, TMA7, RPL26, RPL5, IMPDH1, C19orf33, POLRMT, FBXL12, POLR1F, EXOC4, RNPEP, EIF4EBP1, HMGA2, PFKL, EXOSC3, CYBRD1, DDX25, DOHH, ACTN1, CLTA, CTU1, ARPC5L, AP3D1, IRF2BPL, GABARAP, CLPX, ID1, RPL10A, EMD, MEPCE, ENO1, ANP32A, XPO7, COPS8, DPYSL2, EPHX1, DHRS1, ELP2, POLR2I, DAG1, PSMC1, NTHL1, B2M, ATP2C1, ACSS2, GNG5, ABCD3, TRIM32, COMMD9, CRABP2, JUP, DDB2, APAF1, ARFGAP2, DNASE2, COA4, CHCHD10, CPS1, CYFIP1, DLD, ILK, ERP29, PSMD14, POLR3A, PRIM1, COX5A, ETFA, UBR5, MRPL9, HMGB1, BANF1, BCLAF1, ARFGEF2, PIGG, ASAH1, ERO1A, PAXBP1, GDPD1, AP3B1, XPO5, ERGIC1, ALG3, LIG3, HGS, PYGB, DCTPP1, GORASP2, EPS8, GTF2H4, CTDSPL2, AP2B1, HSP90AB1, CTSB, ABCF1, HS1BP3, ANAPC11, MCUR1, PTK7, GBE1, RNF138, CPSF2, NAXD, RPL11, ACSF3, MRPL47, GCA, DDX55, BAX, PGLS, RPL7A, ACYP2, RPS29, RPS20, AP1M1, HNRNPA2B1, RPS28, ITGB4, SETD3, MRPL16, BAIAP2, APOO, EXOC7, ACO1, HACD2, PHF8, KRT18, AGPS, RECQL, BZW2, BLOC1S3, ACTG1, LGALS3, HSPD1, GLG1, CDC26, GLS, NOP10, EPHB2, GOLPH3, POLR2L, CUL4A, TFB1M, BRI3BP, HEXB, CDC42SE2, CPNE3, AKAP8, COPB2, EIF4G3, BSG, CACYBP, CSE1L, RPL26L1, ANXA2, SAP30, DYNLL1, CD2BP2, CINP, EEF2, GPC4, HRAS, F11R, GRN, COQ5, SLC3A2, COX6B1, ALDH9A1, ALG5, KPNA6, PTK2, CUL7, TOP3A, DLAT, RPS14, KPNA2, UQCRQ, GAN, BKGD, CALR, PPP3R1, DSG1, NUDT4, GPN1, ID3, CIB1, RABGGTB, GSTP1, TRIM37, EEA1, CEP170, DDX39A, H1-5, FMNL2, CABIN1, XPOT, IL18, ACAT1, KCTD10, EIF4ENIF1, CA13, EXOSC10, FOXK2, GSS, AKAP8L, ARPP19, DNPEP, GYG1, DDX18, CDC20, RNF213, ERAL1, ACBD7, HNRNPL, DCK, NUDT9, GNAI3, AKR7A2, DPH3, MRPL46, ARFGAP1, COL12A1, GM2A, CTPS1, HEATR5B, MRPS12, AHDC1, CHRAC1, ASCC2, CSTA, GCLC, HK1, SETD1A, MRPL52, CAMK2D, IDH3B, CLMN, MT-ATP8, GAK, RPS6, CNOT12, HECTD3, FUBP1, AKR1B1, AGFG1, DNAJC17, CSTB, GPS1, UTP25, APOOL, CDK2, PHGDH, PSMC4, GRK2, CUTC, IPO8, PARVB, PSMD11, FDX2, MRPL44, POLR2H, CCNB2, COQ3, CRKL, ETF1, RPS27, BCL2L1, CFL2, NT5DC2, NUDT5, BCKDHB, GLRX3, POLD3, GNA14, GLTP, DDX51, HIGD2A, CPSF6, CDC37L1, RPL22L1, COX8A, CDC42, CMC1, EPS15, CHD4, POLR3F, ENPP4, RPLP2, BCL9L, NAPA, GABARAPL2, ATL3, TP53BP2, YJU2, ANXA3, RPL14, COX11, ACOT13, COASY, COG1, GINS4, GSTK1, ARF6, MRPL43, DARS1, CALHM2, MRPL2, GPD1L, CDCA3, APLP2, CAPN1, DUSP3, IFITM1, HNRNPU, CCDC47, CALU, BZW1, CYCS, IBTK, CSRP1, CCDC167, CPNE2, CNOT10, GOPC, ACTL6A, CUL4B, TSC1, DNAJC5, AP3S1, NIP7, DHX9, MRPL49, EXOSC6, CEP55, GSTO1, KPNA3, RPL6, NT5C3B, STOM, CKAP5, GPD2, IGF2BP3, EFHD2, DDX54, ELOVL5, HCFC1, IGF2BP2, MRPL4, LACTB2, CHMP2B, NT5C2, ACAA1, ITPA, ARL15, RPS9, DPM1, GPN3, AAK1, SMPDL3B, HBB, ARFIP2, HLA-C, EXOSC4, EIF3B, SH3GLB1, AUP1, EIF2S1, GSK3A, DOCK5, DNM2, ACOX1, CTSD, PLCG1, GNAI1, ARPC5, CDKN1A, DNAJB12, AGAP3, GPATCH8, RPS7, CAV1, DEF6, HIBCH, GSK3B, GNPDA2, GMPR2, DSC1, DHODH, CAPZB, ATG4B, DYNC1LI2, PSMD3, ABCE1, ACOT7, POLR3B, SETD7, FGF2, EIF2AK2, HSP90B1, ATG5, NAF1, CLDN7, IPO7, COTL1, HDGFL2, MRPL30, ATP5F1B, COL6A2, ATXN10, GLRX2, DENND5B, DCTN5, FXN, IPO11, NUDT21, CHAC2, DBI, OPA1, CDH1, COX7C, ANKMY2, RPL8, BIN3, EHMT2, DDX3X, RPL24, ARL2BP, GTF2H2C, CAPRIN1, MCU, CYP20A1, FNBP4, GNL3L, KAT7, ACBD5, RPL7L1, SERPINA1, COG8, MRPL1, CDC16, CFDP1, CSRP2, GAMT, ZFP91, RAD18, GATC, HSPA12A, RPS25, CAST, SLC44A1, HLA-E, GABPA, PRKRA, CD81, KLHDC4, BPNT2, CDCP1, CLDN4, TAF9, ARPC4, COG3, DYNC1I2, MRPS26, ASS1, RPSA, CSDE1, STAG1, HSBP1, RPLP1, HAUS4, GCSH, ARFGEF3, COPG1, GPRIN1, CNOT7, MRPS27, ACTR1A, CPT1A, MYCBP, TRNT1, CEPT1, FERMT1, MRPL13, GOLM1, CHERP, CDIPT, ADI1, DYNLL2, CCNB1, PIGT, DDX24, EML3, BUD13, CBX5, SH3GL1, EXOC5, KCTD14, ATN1, XRCC1, CTPS2, DDX19A, HMMR, HSPA4, GFPT1, GEMIN8, AURKAIP1, DDX42, ERLIN1, GRB2, NAPG, FZD6, FOCAD, UQCRH, B4GALT5, CKS1B, DIS3L2, ERC1, ATAD3A, CHORDC1, CNOT9, ATPAF2, ANAPC1, MAP2K7, GSPT1, COQ8A, EIF3I, RAD50, HIF1AN, MRPL36, HAUS5, CUL1, ANKRD39, GINS2, TUBGCP6, GOLPH3L, ABCF2, CHAF1A, IPO9, CLSPN, CENPV, HMGCL, BCL9, BAG2, CD44, HACD3, RPS23, ESF1, KRT15, ADK, H3C1, DRAP1, HDGF, CSTF2, GET4, BLOC1S1, MROH1, CHTF8, RPS26, ARMC1, PLCH1, H2AC21, DNAJB1, CUL5, KRT8, INO80, ALDH16A1, SLC4A1AP, ETNK1, GNE, GNG7, RHBDF2, POLR1H, CTNNA2, ATP5F1A, BIRC5, ARCN1, CNDP2, CCDC137, EVPL, KHSRP, INF2, ITGA5, TKFC, XPO1, CEP85L, ITGA2, RPS3, CPNE7, SLC44A2, ARFIP1, GSN, DCUN1D3, RACK1, RPS27L, IRF2BP1, DNAJA3, CSTF3, MAP2K1, HEATR6, MRPS33, APRT, CMBL, ESRP1, GOSR2, MRPL33, ALG9, COG7, POLR1C, RBBP6, HMGCR, EIF3D, MAN2B2, MOCS3, EIF4G1, ABCA2, RPL18, HS2ST1, HNRNPUL2, CDK12, PSMD13, GEMIN2, ATP5PO, MICU2, MTHFD2, PSMD6, COMMD10, CRLF3, CAMK2G, ABCB7, DCTN4, CHD1, CISD1, CAP1, DICER1, CUL2, POLE3, ATXN2L, RPL17, PDAP1, ADSL, GSR, EXOSC2, AAGAB, ADO, RPS4X, BCAT2, POLR2M, FAHD1, SSRP1, CIZ1, EXOSC5, NUBP1, CS, ASPH, HMGA1, ALDH1A3, MRPL51, CDCA2, EGLN1, DERL2, DDA1, RNF139, ATP5ME, AAAS, HAT1, HNRNPR, ABHD11, APOBEC3F, DHCR7, RPL27, ADD1, CHMP1A, MET, RPS4Y1, DRG2, COX14, ANKRD17, DNPH1, ISOC2, ITGB5, IFI35, HSPBP1, COX7A2L, GNPNAT1, ELP3, POLR2B, RPL10, C6orf89, DENR, YWHAB, CASKIN2, CUEDC2, CASP8, PDE8A, CFL1, CAPZA2, CENPM, GTF3C4, MRPL38, EIF1AX, YWHAG, GDAP1, ANO6, RPN1, GLB1, DESI1, EDRF1, SLC4A2, IRF2BP2, EIF4B, GON4L, RANBP2, KRT9, SETD1B, HAX1, LTN1, DNM1L, ERGIC2, PSMD10, INTS12, PRKAR1A, ABHD10, ECHS1, RNF185, PGGT1B, POLR3K, PRKACG, CRK, PEA15, LAMTOR5, CIAPIN1, CHCHD5, CC2D1B, GLRX5, HSD17B10, IGF2, LAP3, PIGK, EML2, RNF181, COX20, DNAJC2, CMTR1, EIF3K, PDP1, HEBP1, EPCAM, RSRC2, CCAR1, GNAQ, MRPS34, COPS5, FARP1, HNRNPUL1, STAU2, SPECC1, HINT2, DOCK9, EIF4A2, CDC27, ERMP1, RPL30, RPL35, ALDH2, EHBP1, XPO6, RPL28, QDPR, DDOST, ADSS2, CAMSAP3, CHMP2A, PFKFB2, CNN2, MT-CO3, PSMD5, GEMIN4, CTSC, ANXA7, GOLGB1, SPAG9, RPL31, ABL2, COPZ1, CKAP2, DNAJC7, ACAD9, CHDH, CCNH, DCTN6, RPS16, EIF1, GNB1L, ACTR1B, PRKAG1, ZW10, MRPL34, IRAK2, ATAD2, CSNK2B, ERCC5, MIX23, AMZ2, BLM, ANAPC5, RAD21, HYPK, SETD2, CDCA8, EXOSC7, GINS1, COMMD2, FOXRED1, CRTAP, DKK1, HMGB3, GDPGP1, RAD54L2, ASB6, ARIH1, HSD17B12, IKBIP, EI24, MCL1, LYPLA1, TOP1, COX7B, CANX, WRNIP1, EIF4G2, ABCB6, FECH, GTSF1, ELAVL1, HECTD1, DARS2, BAD, MRPL20, NCAPG2, MRPS7, FBXO22, PPAT, RPL9, COG5, RECQL4, DCUN1D1, BOLA2, HYOU1, EIF3C, CD2AP, HSPA14, ATE1, RPL23, EEF1G, LYPLA2, FDX1, ARF1, RPL36A, MIB1, SAP130, NHP2, ANP32E, FAR1, ASCC1, MRPL19, ERC2, HSPB1, EIF5A, CCAR2, GMPS, STAG2, ARL1, EIF3J, ADPGK, FTL, MRPS9, LRSAM1, AK4, EML4, RCE1, CYB5A, DNAL1, CHD3, COPS2, DDR1, CPLX1, BCKDHA, AGL, EIF2S2, MRPL28, SAR1A, NT5DC1, ZNF326, BRD4, XRN1, DBNL, IER3IP1, HIBADH, ATP5PD, BYSL, CLASP1, IFT20, ACBD3, RPL36AL, PRKACB, DSP, POLD1, TUBGCP2, COMT, HDDC2, DYRK1A, HBS1L, VPS26C, CTNNB1, CIAO3, HIGD1A, ERRFI1, FDPS, DOCK7, KTN1, POLR2K, EEF1A2, IPO5, YWHAE, NSMCE2, LYAR, ELMO3, GPI, GGPS1, PRKACA, AGPAT2, ILKAP, PSMD2, MRPS35, ENSA, CGNL1, HEATR3, GATD3, ESYT2, MAOB, CAMSAP2, ITSN2, ATAD1, HINT1, DTWD1, CCDC191, MRPS10, ASL, DCAF7, AGK, SH3GLB2, ZFAND1, RPS10, ACTR10, CBR4, COX17, KRT2, CCND1, TFCP2, POLR2D, FN3KRP, CBX3, RPL22, DPH2, CISD2, CHD6, ERP44, PYGM, PSMD1, ITGA3, PFKM, EXOSC9, POLR2C, CENPA, COG4, APEX1, MRE11, IST1, EIF2A, NCAPH, HNRNPA1, ATXN3, AFG3L2, BCR, FZD2, ELP6, ACOT9, DNAJA1, VMA22, GET3, EP300, TRIM23, AIMP2, ETFB, GOLGA5, CBFB, DHCR24, DYNLT1, CLN6, GTPBP10, CCDC134, CNOT3, RPL34, GLUD1, RPS15A, GAL, ABCB10, GCAT, CSNK1D, H3-3A, CSTF1, RBBP4, CETN2, CHD2, HSDL2, DPH5, ELMOD2, COBLL1, AKAP13, SLC35B2, ALAD, CSNK1A1, ATIC, MIA2, UBR2, HILPDA, APC, MPST, COL18A1, PSMD9, MAP2K3, AP1S1, CERS2, DSC2, PFKFB3, DCD, CCNA2, APPL1, AHCY, BOLA3, GGH, HSD17B8, RAN, DNAJC8, GGCT, FLOT1, FAHD2A, HADH, ACO2, GLRX, HINT3, HSD17B11, ANXA5, FLOT2, KCTD15, RNF20, AP1G1, ARL2, FLAD1, FASN, MRPL14, LGALSL, DTD1, AP2M1, GAPVD1, EIF3M, CCDC6, CNTNAP1, DNAJA2, CTH, DDRGK1, MCM7, ACTR8, SELENOI, EPB41L2, AP1G2, RING1, HSPA13, NDUFAB1, H2BC5, BET1L, ANKHD1, KMT2A, C1QBP, CELF1, GNA11, BCAS4, EIF5, HLA-B, CST3, GTPBP1, FANCI, BAIAP2L1, IDH3A, DMD, ARL8A, DAP3, CTNNBL1, COX7A2, FEN1, SRCAP, GNL1, DDT, CDC123, AIDA, CHMP7, ATP5F1D, BOD1L1, LIG1, EPS8L2, LGALS1, RBBP7, CLTCL1, MRPL3, HMGCS1, CTNNA1, ATPAF1, ADNP2, HNRNPM, QSER1, GAR1, DNAJC10, KEAP1, DUSP9, PRKDC, AFDN, CLINT1, ADGRG6, SNTB2, GBA1, DNTTIP2, CCNT1, NRAS, PIGO, IDI1, XPO4, RPL29, DUSP12, LGALS3BP, PLAAT3, DCTN2, GLOD4, ALDH18A1, RPL13A, API5, RECQL5, H3-7, ACTBL2, CETN3, DMAC2L, DPYSL3, NUDT3, ECH1, CD63, CTSZ, CDA, GPHN, HAUS3, SKIC2, GOLGA2, GINS3, CD109, CDAN1, MRC2, CAPN2, CLTC, OGDH, TOP2B, CNBP, DDX1, MRPS31, AARS1, AP1B1, EYA3, VCPIP1, EXOC8, ARL3, MRPL39, CRIPT, RPL7, POLR3C, ATP5MF, CSPG4, CLCC1, CKS2, CDK5RAP3, LRPAP1, SUB1, EEF1B2, KPNB1, MRPL53, EDC3, ABCC2, SLC25A5, G6PD, AKAP9, TOP2A, INCENP, CORO1C, CAND1, DSTN, MSH2, AGPAT5, GOLGA3, DNAAF5, CA2, NPC2, HNRNPK, SFN, DBN1, EXOSC8, BCCIP, ATP5F1C, GALM, COX6C, DNMT1, RPL35A, CASP3, AFTPH, AURKB, ITGB1, SLC25A24, RPL32, FASTKD5, LGALS4, GNAI2, GLMN, EIF3E, AP1S3, KRTCAP2, ALDH1B1, MRPS16, CPD, MRPS24, CLIC1, MRPL40, DENND4C, AK3, AFF1, TRIP10, FANCD2, RPS18, DCBLD2, DHRS7, HSD17B7, CORO1B, EIF1B, PLA2G4A, CYB5B, CEP135, H1-0, BPNT1, TRIP4, CGN, PSMD12, GRPEL1, COPG2, PNPLA8, GOSR1, DECR1, PRIM2, STT3A, CCDC25, MRPL22, AFF4, HSPA6, UHRF1, ARID1A, COMMD1, DAZAP1, NT5C, APMAP, RARS1, DFFA, CDK5, CENPF, CALB2, HAGH, MCM5, CPA4, MRPL15, EFTUD2, CHUK, RPS19BP1, GPATCH1, AK1, EIF4EBP2, GFUS, DCAF13, HDHD3, ARPC3, TMBIM6, CLIC3, CPOX, EXPH5, ECI1, EZR, FASTKD2, GTF2F2, PITPNC1, CBR3, NEIL2, POLD2, BCAP31, CD320, GNB1, DLST, GOT2, PTS, EHD4, COPE, MMAB, KBTBD6, ASNS, FHL2, ITPK1, POLR3G, GLUL, IGSF8, CAMK1D, ARAP3, YBX3, ADAM10, ASF1A, DNAJB4, EXOC1, IFT25, COA3, IDH1, KHDRBS1, MRPL50, H3C15, AIMP1, CMC2, ARID2, RPS5, PNKP, SLC25A6, MRPS18C, DPP9, CYBA, RNF5, GRHPR, M6PR, CENPC, EIF6, HEBP2, FNDC3B, CHCHD6, ELP5, EIF4A3, GFER, ACTN4, DUT, DPM3, MRPL27, ALDH7A1, FYCO1, VAV2, CHAF1B, MKI67, RFWD3, CDCA7L, MRPS21, SNCG, HAUS1, CDYL, ITSN1, TRIM25, EEF1E1, COX5B, GOLGA7, NARS1, UFL1, UQCRB, ASCC3, CYC1, GSDMD, PHPT1, KATNAL2, CTNNBIP1, AP3M1, RABIF, STT3B, EIF3A, HSPE1, PDSS2, KIF4A, GTF3C2, DUSP23, GNPDA1, STUB1, CERT1, HACL2, EGFL7, CXXC1, ATAD3B, FBXO2, RPL21, SLC31A1, OPLAH, ICAM5, ABT1, BET1, XRCC3, CSNK2A1, COMMD4, XTBD1, DOLPP1, MRPL10, CCDC88A, NT5DC3, RAI14, MRPS23, BABAM1, CENPE, EIF4A1, RAD51C, COPS7A, HDHD5, RPS15, DNAJC11, IRS2, MRPL55, CTBP1, GAPDH, BAZ2A, RETSAT, CCNK, CHCHD1, EDF1, DSG2, UQCRFS1, DIDO1, AMPD2, EIF5B, ABCF3, DRG1, CPSF1, GIT1, RPS12, GTF3C5, ACTR2, HNRNPC, IMPDH2, APOC3, FSCN1, DKC1, B3GAT3, SCD, ACACA, PROCR, BCL10, ATF7IP, CMTM7, ERLIN2, ECI2, PSMC3IP, GSE1, POLB, HNRNPDL, ADNP, IGSF3, ALDH3A2, PCYT1A, CIRBP, FERMT2, EEF1A1, CCDC43, DPYSL5, COMMD8, GRWD1, ZMPSTE24, RPS13, AARSD1, MRPL41, CLYBL, ACLY, CD151, DHFR, OAS3, INTS4, SDF4, SLC35A1, ASAP1, MRPS18A, CTDSP1, COX15, FUNDC2, PPA2, SUPV3L1, DCAF6, ALDOC, INTS5, BRAT1, KIAA0319L, FLNA, BDH2, CCP110, MRPS6, NR2F1, ACAP2, POLR1B, ATP5IF1, ISOC1, GYS1, NT5C3A, MRPS15, ANKS1A, FTH1, MCM6, CCDC30, TUBGCP3, GEMIN7, KIFBP, CARD19, RPS2, AURKA, ENOPH1, COPS6, PGD, EDC4, RPS19, INTS10, ARF4, ERI1, ERGIC3, HDAC6, CRIP2, ALKBH1, CLIP2, HNRNPD, GSKIP, GTF2H3, INTS7, PDPK1, ATG101, CRCP, ACIN1, FRMD6, ELOVL1, ASF1B, HK2, DHRS7B, NDUFAF1, MNAT1, ARMC10, HLTF, ILF2, EHBP1L1, MRPL23, DHRS4, YWHAZ, GTF2F1, KDSR, CHCHD2, GTF3C3, HEATR1, BRMS1, PRKAR2A, PIGS, RPL19, ATXN2, HBA1, GNG12, HEXA, POLA1, DST, CAMSAP1, ANXA4, PSMC2, FBXO38, NUDT1, RAD51, AAMP, EIF3F, CAT, CKB, PRKCSH, CHMP4B, TAP1, GALK1, HUS1, TSLIG2, DNAJC1, HDDC3, DERL1, GRSF1, DPH6, NECAP2, ITGAV, DCTN3, DLG1, EIF4H, GTF2E1, H2BC12L, MRPS30, AHSA1, FH, FAF1, TUFM, DLGAP5, ATRN, GNAS, FHIT, USO1, CHD7, EIF2AK4, CDC23, DAXX, MSH6, CDK5RAP1, APTX, ITGA6, CDKN2AIP, EPN1, RNF2, ENO2, GLIPR2, GDF15, DCUN1D5, GEMIN5, ISCU, EHD1, ESYT1, GGACT, IQSEC2, MRPS18B, PLCB3, KIDINS220, HP1BP3, NCK1, GNB2, CHID1, CCDC51, ARAP1, POLR1A, GLA, EHD2, BRD1, CDC5L, TRIM56, HTATSF1, HAUS7, CBX8, YWHAQ, FLNB, JPT1, CD9, HERC2, IPO4, GCDH, FABP5, BLVRA, EIF2S3, CD276, ACTR3, INSR, HNRNPH3, CPSF3, GTF2H5, CTNND1, HDAC1, CHCHD3, HLA-A, ACYP1, MRPL48, NT5E, BABAM2, RPL18A, SETDB1, CD59, AP2A1, ITPR3, GHITM, CCDC22, LGALS8, CEP350, BDH1, COX16, CREBBP, CUL3, GEMIN6, GPC1, ARMCX3, HPS5, FXR1, ARMC6, ABI1, PYGL, FUNDC1, AP1S2, IFI30, ATP5MG, MT-CO1, ABRAXAS2, EIF3G, EPHA2, RPL36, UGT8, DIP2B, ILF3, CEP192, ANKFY1, BCKDK, RPL4, DNAJC13, MRPL18
